Source: Rummagene, which extracts columns of genes from supplementary tables. Genes are given as human symbols even where the study used another organism, and not in the table's order.

Genes (104): STRBP RARRES2 CSRP2 H4C11 GLDC ZSCAN10 TUBB2B CBS SALL4 H2BC17 ESRP1 CRABP2 H2BC13 PDZD4 PLAAT3 PODXL H3C15 EPCAM CNMD MAP7 SFRP2 TERF1 H4C13 H2AC12 BEX1 PRODH H2BC10 H3C12 DNMT3B CYP2S1 CKB ZIC3 MGST1 IGFBP2 TENT5B AASS H4C3 TUBB2A PTPRZ1 MT1X PIMREG MYCN ADD2 H3C14 NMU CDH1 ETV4 ARL2 H2AC21 SLC7A8 H4C12 AP1M2 CRIPTO GAL DPYSL3 POU5F1 RRAS2 KCNQ2 H2AC14 MFGE8 CRABP1 H3C13 DPPA4 NANOG H3C6 L1TD1 BNIP3 KIF1A CD24 RBPMS2 PHC1 PGM1 CLDN6 SPINT2 TMEFF1 NR6A1 ZNF90 SOX2 VASH2 CRMP1 ASNS SEPHS1 NME4 CBR1 PHGDH LSR THY1 LIN28A ASS1 TRIM71 FGFR4 SALL2 ZIC2 HSPA2 MT1G TNNT1 MAL2 SEMA6A H4C9 GPC4 UTF1 H4C4 AIF1L DMKN
Column: media-2.xlsx-CoGAPS_P15_top200genes_with_nam-Pluripotent1
Caption: EPCAM, defined a transcriptional signature of pluripotent (day 0) samples, named ‘pluripotent 1’ pattern (**Table S2**)

Genes (173): KDR NRP2 GAP43 ARHGEF15 MARCKSL1 HSPG2 GNG11 PALD1 SEMA6A CDH5 STAB1 DOCK6 TAL1 MYO1B FAT4 TIE1 HPGD TFPI FLI1 EGFL7 RHOJ ICAM2 CNN3 MARCKS RASGRP3 RASIP1 MYZAP TM4SF18 TP53I11 COL3A1 CRMP1 THY1 EMCN H2AC7 ALDH1A2 MYCN COL15A1 H2AC12 BEX1 ITGA9 SOX17 AFAP1L1 DYSF ZEB1 NT5E H4C12 HHEX PLVAP HOPX SLC27A3 LDB2 MEF2C ADGRL4 ALPK3 BEX3 TUBB6 CD24 PCDH17 ECSCR ERG IFI16 H4C11 ARHGAP28 JAM3 VAMP5 PCDH12 H2BC17 LIN28A CRHBP H3C1 PRTG FBLN1 HLX DCHS1 TFPI2 MMRN2 H4C3 F2RL2 NRP1 NOS3 KIT SIPA1L2 TJP1 DIPK2B NID1 TEK VAV3 PLEKHG1 H2BC11 MYCT1 FSCN1 SH2D3C GIMAP4 THSD1 NES SCARF1 ACAT2 H2AC15 SHE PROCR SEL1L3 APLNR ESAM H4C9 MDFI CALCRL TCEAL9 JCAD NHERF2 SOX7 H4C4 HOXA13 EPB41L2 PECAM1 CD34 GASK1B LYL1 NENF CD93 FGD5 HMGA2 HMGCS1 EPHB4 PTPRM KIF26A IGFBP4 GJA4 H4C13 ZNF521 S100A16 H2BC13 CPNE2 LMO2 EDIL3 H3C15 H3C12 BCL6B H3C14 SHANK3 ID3 FLT4 NRGN WWTR1 CLDN5 CDC42EP1 H3C6 IGF2 H2AC21 IGFBP2 PTK2 HAPLN1 TIMP3 LIMCH1 RAMP2 P2RY1 BST2 ITGA8 RGS5 FLT1 MEX3B ENG H3C13 H2AC11 H2AC14 CACHD1 DIPK1B CPXM1 IGFBP3 BLOC1S1 RGL1 CRIP2 TUBB2B CD40
Column: media-2.xlsx-CoGAPS_P15_top200genes_with_nam-CD34_Day6
Caption: EPCAM, defined a transcriptional signature of pluripotent (day 0) samples, named ‘pluripotent 1’ pattern (**Table S2**)

Genes (106): ARHGDIB H4C12 IGFBP3 TGM2 NPR3 LSP1 MMRN1 PALMD CRHBP FSTL1 STAB1 ANKRD1 SERPINE1 PROCR PLVAP SYNPO BMP6 THBS1 TM4SF1 COL3A1 PRSS23 CPT1A PECAM1 CD24 H4C13 IL33 RNASE1 TFPI2 COL11A1 EFNB2 ANXA1 BEX1 TAGLN PRG2 WDR74 MCAM STEAP1 MECOM KDR MMRN2 CRIP2 AIF1 PCDH1 HSPG2 ABLIM1 CALCRL GJA5 MYCT1 LIMCH1 ACTA2 TMEM100 PTPRB EFEMP1 MMP9 CLEC14A GNG11 GATA2 GJA4 ICAM2 CRABP1 ACTG2 SPP1 TFPI FN1 SPI1 LCP1 EDN1 HHEX H4C11 RAMP2 BGN S100A9 IGFBP2 FHL1 HEY2 ECSCR INHBA NNAT LYZ ARMCX2 WWTR1 CDH5 SRGN AZU1 DLL4 F2RL2 TINAGL1 ESAM CAV1 ADGRG6 EPAS1 TIE1 CORO1A EGFL7 CD93 CD34 CCL2 SULF1 CCN2 CLDN5 SOX17 IGF2 CGNL1 H4C9 IGFBP7 SLC16A1
Column: media-2.xlsx-CoGAPS_P15_top200genes_with_nam-CD45_Day14
Caption: EPCAM, defined a transcriptional signature of pluripotent (day 0) samples, named ‘pluripotent 1’ pattern (**Table S2**)

Genes (197): RENBP RASSF2 RAB3IL1 C1orf162 CPVL SAMSN1 SPP1 CHI3L1 SLC37A2 BIN2 CD53 IGF2 HLA-B INPP5D FGR ARHGAP4 EVI2B MAFB MILR1 PARVG PRAM1 MS4A6A AIF1 CLEC7A GPSM3 HCLS1 PTPN6 ATG16L2 APBB1IP LYVE1 CD52 ZEB2 CTSG GATM NCF2 RNASET2 NRROS ADAP2 CD68 LAPTM5 SIGLEC9 SAMHD1 FCGR3A GPR34 PSTPIP1 ENG TYMP LST1 WAS RASGRP4 SLA CSF1R PLA2G7 ANXA1 THBS1 CCR1 SLC40A1 TMC8 PYCARD PLCB2 VSIG4 S100A6 CXCL1 SIRPA F13A1 CEBPD PTPRE ARHGAP30 CLEC5A ZFP36 CSF2RA A2M ATP8B4 NCF4 MRC1 CTSB MYO1G DOCK2 CD14 MYO1F ITGA4 ALOX5 TESC FMNL1 CORO1A FGL2 CD4 STAB1 VAV1 VSIR CYTH4 COL3A1 FLI1 CD300A THEMIS2 IL6R PTK2B ACSL1 CD302 VAMP8 CEBPA FCN1 NRP1 C19orf38 SRGN IFI30 ARHGDIB ARHGAP25 LILRB2 JAML PRKCB SASH3 SLCO2B1 NFAM1 OSCAR MNDA PLEK ITGB2 IKZF1 HK3 CXCR4 RNASE2 DOCK8 LCP2 ICAM3 FUCA1 TNFAIP2 FCGR2A MPEG1 DAB2 RCSD1 S100A8 GMFG CST3 LIPA LILRA5 EVI2A B2M ARRB2 KCTD12 NCF1 CCDC88B LMO2 CD163 CD36 CSF2RB ARHGAP45 TNFRSF1B RNASE6 CYBB BLVRB NPL FYB1 FCGRT PDK4 EGFL7 CXCL8 JUNB IL10RA FCER1G ARHGAP9 FERMT3 C1QB HCK LGMN CTSZ SYK PLP2 CD74 ALOX5AP PLBD1 TYROBP IRF8 MEGF9 LYL1 ITGAM PTAFR S100A9 PYGL RAC2 C1QC ITGAL SPI1 LCP1 PTPRC FOS PRG2 CTSS CLC S100A4 NCKAP1L SELENOP C1QA RETN CSF3R LSP1 LYZ
Column: media-2.xlsx-CoGAPS_P15_top200genes_with_nam-CD45_Day21
Caption: EPCAM, defined a transcriptional signature of pluripotent (day 0) samples, named ‘pluripotent 1’ pattern (**Table S2**)

Genes (170): TARP CD300C ALOX5AP MYO1G COL3A1 PTPN22 SAMD3 GOLGA8O ARHGAP45 GZMK ARHGDIB SEMA4D KLRC4 SASH3 CD244 PPP1R16B CCL4 ITGAL IRF8 ARHGAP30 SH2D2A DOCK8 H4C12 IRF1 NKG7 GOLGA8N PLCG2 ARAP2 PTK2B FYB1 TNF FASLG BHLHE40 APOBEC3G CCR1 SLFN12L LCP2 KLRC2 RAC2 SELPLG CD38 PIM1 PREX1 PTPRC SLA TXK DENND1C CD300A CD3D LSP1 MYO1F FCER1G TESC LCP1 DOCK10 KLRC1 SEPTIN1 HOPX PIM2 RUNX3 FCGR3A CCL3 HCLS1 SLAMF7 ARHGAP25 NCR1 APOBR PTPRCAP TMC8 KLRB1 HCST PLAAT4 PSTPIP1 IL16 ITGAD ITGB7 TNFSF10 ARRB2 CD7 CORO1A KLRC3 FGR GZMA PIK3CD STAP1 CD247 MATK GIMAP7 GZMB GNLY TYROBP BST2 PRKCH CTSW ADGRE5 PSD4 CD48 KIT LGALS1 SLA2 CYTH4 SYTL3 SRGN WAS GOLGA8Q PRF1 TRAF3IP3 CD52 CD69 BIN2 HLA-A KLRK1 IL32 PTPN7 BCL2 NCAM1 HLA-C CD53 SAMSN1 CCL5 ABI3 DOCK2 ATP8B4 ACAP1 ARHGAP9 LTB AOAH CARD11 S100A4 GMFG TBC1D10C FMNL1 NCF4 RASAL3 EVI2B ZNF683 LAPTM5 DEF6 WIPF1 ITGAX GIMAP6 H2AC7 RASSF5 IL2RG TOX2 TC2N RAB37 LCK NCR3 FUCA1 HSH2D IKZF1 ATP10A CISH STAT4 ITGB2 CD96 SLFN13 MMP25 INPP5D NLRC3 RCSD1 CCDC88B IL2RB RGS1 FGD3 HLA-B GIMAP4 SPN CD3E
Column: media-2.xlsx-CoGAPS_P15_top200genes_with_nam-CD45_Day42
Caption: EPCAM, defined a transcriptional signature of pluripotent (day 0) samples, named ‘pluripotent 1’ pattern (**Table S2**)

Genes (195): COLEC12 COL11A1 COL4A2 PRR16 WFDC1 TCF21 PLOD2 PLTP ADAMTS1 IGDCC4 TBX20 KRT19 SELENOM SNAI2 COL5A1 FSTL1 CDH11 COL16A1 HSPB6 CCN1 ACTG2 PKDCC IGF2 MFAP4 PCDH18 PPIC AMIGO2 PMP22 MYOF NME4 SEMA5A NRP1 CRABP2 IGFBP7 MEST CALD1 LGALS1 RSPO2 CAVIN3 ACTA2 SERPINF1 FGFR2 GPX8 PDGFRA COL6A2 JDP2 NID1 LOXL2 ASNS EGFL6 HAND1 GATA6 MCAM PITX1 FMOD HAND2 GFPT2 CSGALNACT1 COL6A1 FN1 AXL THBS1 NEXN CAV1 COL3A1 NIBAN1 COL18A1 H3C14 LMOD1 COL15A1 CNN1 TIMP3 CREB3L1 MAN1A1 SPON1 CGNL1 COL6A3 AHNAK FBLN1 ITGA1 IGFBP3 TFPI FREM1 C1orf198 MDK PPP1R14A PARM1 COL1A1 PXDN DCN RCN1 ERRFI1 STRA6 TPM1 SLC7A5 OLFML3 LRP1 EMILIN1 UCHL1 COL1A2 EPHA7 GPC3 SDC2 KRT8 PALLD LUM PYCR1 ATP7B ADAMTS15 SPARC COPZ2 MAP1B PTN TGFBR3 HGF LAMC1 ZNF469 EHD2 COL4A1 LTBP1 NES CSRP2 CNTFR LOX MEIS1 S1PR3 TPM2 EPAS1 FBN1 PSAT1 NID2 PCOLCE ANXA1 TNS3 KRT18 SMARCD3 FBLN5 CNN3 CRISPLD2 TBX4 TUBB6 PITX2 CHPF TGFBI PHGDH CKAP4 DPP4 ZEB2 SRPX CXCL12 CSRP1 TCEAL9 FRZB VCAN COL5A2 LIMS2 SLC40A1 TAGLN CTHRC1 DLK1 FLT1 MYL9 CCDC3 KCTD12 ALDH1L2 BEX3 SDC3 CCN2 VIM IL6ST CD248 FBN2 MME ADGRA2 SLC22A3 ARSI CPZ DDR2 MYH10 CXCL14 H2AC7 TNNT2 FHL1 ANGPTL2 H3C15 FERMT2 ANKRD1 TGM2 PDGFRB PDZRN3 COL14A1 TGFB1I1 SORBS3 HOXD10 OSR1
Column: media-2.xlsx-CoGAPS_P15_top200genes_with_nam-CD45-_Day14
Caption: EPCAM, defined a transcriptional signature of pluripotent (day 0) samples, named ‘pluripotent 1’ pattern (**Table S2**)

Genes (178): FGFR2 AEBP1 HSPB6 LRRC1 TNNT1 LRRC32 SARAF COL3A1 EPAS1 PLP2 GIPR COL5A1 GATA6 VTN EGFL6 ADAMTS15 MFAP4 GATA5 RSPO3 AFP INMT RHOU PLEK2 PITX2 APOA1 STMN2 IGFBP3 LOX CCDC80 CRB2 NDRG2 COL1A1 CREB3L1 FN1 CPE PEG10 GFPT2 PITX1 TXNIP RELN FBXO2 RHPN2 ANGPTL4 GCNT1 ACKR3 HTRA3 FGFR3 MXRA8 SLC40A1 LRRN4 AQP1 PLTP CRISPLD2 RCN3 MGP SLIT3 SPRR2F PLPP3 COBLL1 CEBPD HAND1 COL5A2 RAC2 SDC4 PTGIS SPTBN2 PKP2 CRABP2 SPON2 LIFR ERVH48-1 SPARC SMTNL2 ITGA6 NPNT PARM1 LUM SERPINB9 MYRF SLC2A1 MAN1A1 TGFBR3 FMOD ARSI IGF2 IL6ST GALNT12 SLC7A7 APLP1 SLC34A2 SELENOM BST2 PODXL DCN CHPF ENO2 ANXA8 SEMA3E ADAMTS9 SELENOP DSP GJA1 BNC1 GAS7 PLAT CLMP DSG2 MME SLIT2 ADAM33 FRZB ANGPTL2 SERPINF1 F3 COMT PARD6B COL9A3 APOE DPP4 PTGES PTK2B DLK1 TM4SF1 CPZ ATP7B TGFBI KRT8 SEMA3C ETFB SERINC5 ANXA8L1 CXCL14 AHNAK LAMA5 F11R SLC16A3 SLC22A17 LRP4 HAND2 MT2A PDPN SEZ6L2 MVP HSPA2 LGALS3BP REC8 TMEM98 FBLN1 NHERF1 GCNT2 FYB2 KDR GPC3 CLIP4 PTGDS COL14A1 CCDC183 KIAA1217 RBM47 LAMB1 LAMA2 COL6A1 MMP15 COL6A3 SERPING1 COL6A2 COL15A1 COL21A1 PTPRF NEO1 POSTN COL1A2 AKR1B10 GPRC5C CDH1 ANXA3 KRT19 COX6B2
Column: media-2.xlsx-CoGAPS_P15_top200genes_with_nam-CD45-_Day21
Caption: EPCAM, defined a transcriptional signature of pluripotent (day 0) samples, named ‘pluripotent 1’ pattern (**Table S2**)

Genes (114): TM4SF1 SFRP1 COL5A1 FMOD SOD2 MFGE8 COL3A1 CCL2 IGFBP7 TFPI2 LOXL2 FGF7 RUNX1 CCN1 C1S SPOCK1 PDZRN3 LUM COL15A1 GATA6 COL1A1 ADAMTS5 ANTXR1 IGF2 LAMB1 PDPN C1R PTPRF GFPT2 LGALS3BP TGFBI IL32 COL1A2 EFEMP1 CDH11 CLMP THBS1 TAGLN ITGA11 NNMT COL8A1 COL5A2 FHL2 SCG2 FSTL1 SEMA3C DPYSL3 ACTA2 IL1R1 TYMP ARID5B RCN3 MXRA8 C3 CHRDL2 GAS1 FBLN1 AKAP12 MME PDGFRA RAI14 FAP MEST LOX IL6ST HTRA3 TNC FBN1 IGFBP3 DHRS3 KCNE4 SULF2 SERPINE1 MYL9 SERPINE2 BGN FN1 PTX3 AEBP1 MXRA5 CDH2 RND3 THBS2 CEBPD GASK1B TIMP1 DLK1 TIMP3 DCN IER3 LOXL4 HLA-C CCDC80 COL6A3 HLA-B LGALS1 COL16A1 CRISPLD2 COL11A1 INHBA SELENOM HAND2 CPA4 OSMR MFAP2 BASP1 IGFBP5 PAPPA SULF1 PTK7 ACTG2 POSTN WDR74 CCN2
Column: media-2.xlsx-CoGAPS_P15_top200genes_with_nam-CD45-_Day42
Caption: EPCAM, defined a transcriptional signature of pluripotent (day 0) samples, named ‘pluripotent 1’ pattern (**Table S2**)

Genes (177): PPIA RPS7 SRRM2 EEF1A1 RPL26 RPL36A RPS20 HSPA8 RPL31 NACA ENO1 CALR CDC37 RPL10A HMGN1 ARPC3 LDHB HNRNPC PFN1 RPL5 COX4I1 H3-3A MT-ND3 MYL12A PSAP RPS3A PKM RPL7A RPL9 RPL7 ATF4 RPL12 MT-CO2 RPS24 EIF5A RPLP0 HSP90AA1 RPLP2 NPM1 MT-ATP8 RPL8 BTF3 MT-ND6 RPS18 NUCLEOLIN CFL1 RPL13A RPS16 CSDE1 FTH1 RPS25 MT-CO1 RPS13 RPS12 RPS8 HNRNPK ARF1 GSTP1 MT-ND1 RPL23A SFPQ EEF1G MT-CO3 MRFAP1 H1-2 RPS2 RPL21 RPS10 EEF2 RPL35 RPL24 NONO PCBP2 MT-CYB RPS21 RPS9 RPLP1 RPL11 ATP5IF1 UBC TUBA1B RACK1 RPS5 TRIR HSP90AB1 RPS3 RPL27 EIF4A1 EEF1D MT-ND4 RPS19 PFDN5 EIF4B PRKCSH PTMA DDX5 YWHAE RPL17 RPS23 RPL22 RPS11 ITGB1 YBX1 CD63 UBB H1-4 RPL34 BSG ACTB MYL12B HNRNPA1 RPL3 RPL29 HSPA5 NR4A2 RPS27 RPSA TMSB4X DYNLL1 RPL6 HNRNPA2B1 EDF1 RPS4X GDI2 TPT1 RHOA YWHAZ MT-ND5 EIF4G2 TPM4 GPX4 RPL4 GAPDH CALM2 RPL36 RPL38 GNAS EEF1B2 RPS17 CANX TPI1 RPL23 RPS15 MT-ND4L RPL36AL HSP90B1 FTL FAU DDX17 RPL18 RPL19 SOD1 RPL15 TMSB10 ACTG1 SRP14 SET P4HB ALDOA PABPC1 HNRNPH1 MYH9 MT-ND2 FLNA RPL30 RPL41 RPL18A RPL10 MYL6 IFITM3 TUBB COX7C PPIB MT-ATP6 RPS6 RPL13 RPS27A
Column: media-2.xlsx-CoGAPS_P15_top200genes_with_nam-High_expression
Caption: EPCAM, defined a transcriptional signature of pluripotent (day 0) samples, named ‘pluripotent 1’ pattern (**Table S2**)

Genes (138): SAMD3 STK17B CARD11 MMP9 SLFN5 JCHAIN CCL5 PTPRG SYT2 PARP9 PRTN3 PSMB10 CXCR3 ITGA1 DNMT3B IL4I1 KLRC4 HOXB9 RNF125 GAGE12B PSMB9 ALDH1A3 KIT GOLGA8Q UBASH3B GOLGA8R CD14 CHI3L2 HLA-DRB1 CD247 APOL4 SLA2 RASAL3 CD40LG HLA-DRA GZMA FOXC1 KLRC1 CYP1B1 BIRC3 GPR171 RAB4B EDN1 IFI6 GAGE12G PIM2 STAT4 KIF26B IL32 DPF3 LCP1 H3C3 C1QC GPNMB HOPX CD3E ACOXL GBP1 CCL1 PRF1 ACTA2 CFH RUNX3 C1QB GOLGA8O LTB MTLN HOXB3 PIM1 NKG7 PLAAT4 KLRF2 SH2D2A IGFBP7 ALOX5AP A2M CD34 SULF1 CXCL10 STAB1 IRF1 IL2RG HOXB8 CPT1A HLA-DPA1 CHKB ITGB7 SPP1 ACTG2 C1QA ANKHD1-EIF4EBP3 ERMP1 ERICH5 RAC2 SERPINE1 NCAM1 GZMB CYBB PTPN14 KRT81 CXCL9 IL18R1 BHLHE40 ATP10A MPO STAP1 GNLY TNFSF10 CD3G CCL17 RAB27B SPINK2 FCER1G LGALS1 GATA3 PTCH1 GPR34 HUS1B GOLGA8N TYMP TAP1 ADAMTS10 CTSW KCNK17 ISG15 GCH1 ZNF683 H4C6 RGS1 KLRB1 IL2RB ZCCHC13 HIC1 HOXB6 CD3D ANKRD1 NFILZ SASH3
Column: media-2.xlsx-CoGAPS_P15_top200genes_with_nam-Single_sample5
Caption: EPCAM, defined a transcriptional signature of pluripotent (day 0) samples, named ‘pluripotent 1’ pattern (**Table S2**)

Genes (51): CAPN1 APAF1 FAS NFKBIA PIK3R1 DFFB IL1B ENDOD1 CASP6 PRKACA TRADD TP53 TNF ENDOG CASP8 BID TNFRSF10A IRAK1 PIK3CA IL1R1 IL1A RELA TNFSF10 PIK3R3 IRAK4 CASP10 DFFA CAPN2 CASP9 ATM BAX PPP3CC MYD88 BAD PPP3R1 PPP3R2 IRAK2 TNFRSF1A AIFM1 CASP7 PIK3R2 FASLG CASP3 CHUK PRKAR1A TNFRSF10B FADD PRKACG PRKACB IRAK3 CYCS
Column: media-4.xlsx-Sheet1-Standard_name
Caption: followed by monocytes, platelets, and CD8 T cells (Fig. 7C, Fig. S4A, gene list: **Table S4**)

Genes (36): TNFRSF10D CHP2 MAP3K14 TRAF2 IKBKG EXOG CHP1 IL3RA PRKX NFKB1 PIK3CB BIRC3 TNFRSF10C IL3 BIRC2 AKT2 PPP3CA PIK3CG PPP3CB CSF2RB CFLAR NGF BCL2L1 AKT3 PIK3R5 NTRK1 IKBKB AKT1 PIK3CD BCL2 PRKAR1B RIPK1 PRKAR2B IL1RAP XIAP PRKAR2A
Column: media-4.xlsx-Sheet1-Unnamed_3
Caption: followed by monocytes, platelets, and CD8 T cells (Fig. 7C, Fig. S4A, gene list: **Table S4**)

Paper: PMC10557596
